Paper: PMC11103872
Source: Rummagene, which extracts columns of genes from supplementary tables. Genes are given as human symbols even where the study used another organism, and not in the table's order.

Column: 13023_2024_3214_MOESM1_ESM.xls-Sheet1-Suppmentary_File_1_Primers_sequences_for_Sanger_sequencing_of_single_nucleotide_variants_validation; 13023_2024_3214_MOESM4_ESM.xls-NDD-NPDs-Unnamed_4
Genes (46): ABCD1, ADNP, ARHGEF9, BRAF, BSCL2, CDKL5, CHD8, CHKB, CLN6, CSNK2A1, CTNNB1, CUL4B, DYRK1A, GRIN2A, GRIN2B, IQSEC2, IRF2BPL, KAT6B, KCNH1, KCNQ2, KDM6A, KMT2A, MECP2, MTOR, NAGLU, NR2F1, PLA2G6, PPP1CB, PPP2R5D, PTEN, RPS6KA3, SCN1A, SCN2A, SETBP1, SETD5, SKIC3, SLC16A2, SPTBN1, SRCAP, SSR4, STXBP1, TPO, TRRAP, UFC1, WFS1, ZBTB20

Column: 13023_2024_3214_MOESM2_ESM.xls-102_ASD_genes-Suppmentary_File_2_The_gene_list_of_the_102_established_autism_spectrum_disorder_genes_in_SFARI_Gene_database
Genes (102): ADNP, ANK2, ANKRD11, AP2S1, ARID1B, ASH1L, ASXL3, BCL11A, CACNA1E, CACNA2D3, CELF4, CHD2, CHD8, CORO1A, CREBBP, CTNNB1, DEAF1, DIP2A, DNMT3A, DPYSL2, DSCAM, DYNC1H1, DYRK1A, EIF3G, ELAVL3, FOXP1, FOXP2, GABRB2, GABRB3, GFAP, GIGYF1, GNAI1, GRIA2, GRIN2B, HDLBP, HECTD4, IRF2BPL, KCNMA1, KCNQ3, KDM5B, KDM6B, KIAA0232, KMT2C, KMT2E, KMT5B, LDB1, LRRC4C, MAP1A, MBD5, MED13, MKX, MYT1L, NACC1, NCOA1, NR3C2, NRXN1, NSD1, NUP155, PAX5, PHF12, PHF2, PHF21A, POGZ, PPP1R9B, PPP2R5D, PPP5C, PRR12, PTEN, PTK7, RAI1, RFX3, RORB, SATB1, SCN1A, SCN2A, SETD2, SHANK2, SHANK3, SIN3A, SKI, SLC6A1, SMARCC2, SPAST, SRPRA, STXBP1, SYNGAP1, TAOK1, TBL1XR1, TBR1, TCF20, TCF4, TCF7L2, TEK, TLK2, TM9SF4, TRAF7, TRIM23, TRIP12, UBR1, VEZF1, WAC, ZMYND8
